Paper: PMC11295574 (part 8 of 13)
Gene lists read by software from the paper's tables and supplementary files (Rummagene). Names were converted to human gene symbols, whatever the organism studied; row order is not kept.

Column: mmc3.xlsx-Table_S3-Unnamed_45
Genes (1304): A2M, ABCA1, ABCB4, ABCC2, ABCC4, ABCD1, ABCG1, ABHD3, ABI3, ABR, ACP3, ACP5, ACSF2, ACSL1, ACSM5, ACTRT3, ACY3, ADA2, ADAM28, ADAM9, ADAMTSL2, ADAP2, ADCY7, ADGRG3, ADGRG5, ADGRG6, ADIPOQ, ADPGK, ADPRH, ADRB2, AFF1, AGPAT2, AKAP13, AKNA, AKR1B1, ALAS1, ALDH16A1, ALDH3B1, ALOX15B, ALOX5, ALOX5AP, ALPK1, ALPK3, AMPD3, ANKRD22, ANKRD44, ANXA1, AOAH, AP1B1, APAF1, APBB1IP, APEX2, APMAP, APOBEC1, APOBEC3G, APOBR, APOC1, APOL1, APPL2, ARAP1, ARHGAP12, ARHGAP15, ARHGAP17, ARHGAP18, ARHGAP22, ARHGAP24, ARHGAP25, ARHGAP26, ARHGAP27, ARHGAP30, ARHGAP4, ARHGAP45, ARHGAP6, ARHGAP9, ARHGDIB, ARHGEF6, ARID3A, ARID5A, ARL11, ARL5C, ARPC1B, ARRB2, ARRDC2, ARRDC5, ASCL4, ASGR2, ASTL, ATF3, ATF6, ATG16L2, ATM, ATP2C1, ATP7A, ATP8B4, AXL, B2M, B3GNT5, B3GNT8, B4GALT1, BAG3, BATF, BATF3, BAZ1A, BCAR3, BCAS2, BCAT1, BCL2A1, BCL2L11, BCL6, BHLHE41, BID, BIN1, BIN2, BIRC3, BLNK, BLVRB, BMF, BMP2K, BNC2, BNIPL, BRCA2, BST2, BTBD19, BTG2, BTK, BUB1B, C11orf21, C12orf75, C19orf38, C19orf84, C1QA, C1QB, C1QC, C3, C3AR1, C4orf17, C5AR1, C5AR2, C9, CABP4, CACYBP, CALCR, CAPG, CAPZB, CARD11, CARD14, CARD6, CARD8, CARD9, CASP1, CASP10, CASP4, CASP5, CASP8, CASS4, CCDC159, CCDC194, CCDC69, CCDC88B, CCL2, CCL8, CCND1, CCND3, CCNL1, CCR1, CCRL2, CD14, CD163, CD163L1, CD180, CD200R1, CD209, CD274, CD28, CD300A, CD300C, CD300LB, CD300LF, CD33, CD36, CD37, CD3D, CD4, CD40, CD53, CD58, CD68, CD69, CD70, CD74, CD83, CD84, CD86, CD93, CD99, CDC45, CDCA2, CDCA3, CDH23, CDHR4, CDKN1A, CDKN2A, CDKN2B, CDYL, CEACAM21, CEACAM4, CEBPA, CEBPB, CEBPD, CELA3A, CENPU, CFAP74, CFD, CFLAR, CGAS, CH25H, CHCT1, CHD7, CHEK2, CHI3L1, CHIT1, CHORDC1, CHRFAM7A, CHST11, CHST13, CHSY1, CIITA, CIMAP1B, CIMIP2B, CIMIP4, CIROZ, CKS2, CLCN5, CLDN7, CLDN9, CLEC10A, CLEC17A, CLEC19A, CLEC1A, CLEC2B, CLEC2D, CLEC4E, CLEC7A, CLEC9A, CLK1, CLN8, CLRN3, CMKLR1, CMPK2, CMTM3, CMTM6, CMTM7, CNGA1, CNPY3, COL8A2, COLEC12, COLGALT1, COMMD3, COTL1, CPA4, CPED1, CPM, CPVL, CR1, CRACR2B, CRYBB1, CSF1, CSF1R, CSF2RA, CSF2RB, CSF3R, CSGALNACT1, CSRNP1, CTBP2, CTLA4, CTRC, CTSB, CTSC, CTSD, CTSH, CTSS, CTSZ, CX3CR1, CXCL1, CXCL10, CXCL12, CXCL16, CXCL8, CXCR4, CYBA, CYP20A1, CYRIB, CYSLTR1, CYTH4, CYTIP, CYTL1, DAB2, DAGLB, DAP, DAPP1, DDIT4, DDX3X, DDX3Y, DDX43, DDX60, DDX60L, DEF6, DENND11, DENND1C, DENND2D, DENND3, DEPDC7, DERA, DES, DHRS3, DHRS9, DHX34, DIAPH2, DIP2A, DISC1, DISP1, DLX4, DNAJA1, DNAJA4, DNAJB1, DNAJB6, DNLZ, DNM2, DOCK11, DOCK2, DOCK4, DOCK8, DOK2, DPEP2, DPYS, DTX2, DTX3L, DUOX2, DUSP1, DUSP2, DUSP22, DYRK4, E2F8, EBI3, EDA, EDEM2, EFCAB13, EGR2, EGR3, EHBP1L1, EHD4, EIF4A3, ELF1, ELF3, ELF4, ELK3, ELL, ELL2, ELMO1, ELOVL5, EMB, EME1, EMILIN1, EML4, ENG, ENGASE, ENPP1, ENTPD1, EPB41, EPB41L2, EPSTI1, ERAP2, ERMAP, ERP27, ETS2, ETV6, EVI2B, F13A1, FAM111A, FAM114A1, FAM149A, FAM177B, FAM3B, FAM78A, FAM86B2, FAS, FBP1, FBXL14, FBXO39, FBXO47, FCAR, FCER1A, FCER1G, FCER2, FCGR1A, FCGR2A, FCGR2B, FCGR3A, FCGRT, FCHSD2, FCMR, FERMT3, FES, FFAR2, FFAR3, FGD2, FGD3, FGD4, FGF20, FGL1, FGL2, FGR, FHOD1, FKBP4, FKBP5, FLI1, FMNL1, FMNL3, FMO4, FNDC3B, FOLR2, FOS, FOSB, FOSL1, FOXN3, FOXP2, FOXP4, FPR1, FPR3, FSCN1, FTL, FUT1, FYB1, FZD2, G6PC1, GAA, GAB2, GAB3, GADD45B, GAK, GAL3ST4, GALM, GAPT, GASK1B, GATM, GBP2, GBP3, GCH1, GCNT2, GCSAML, GHRL, GIMAP1, GIMAP2, GIMAP4, GIMAP5, GIMAP6, GIMAP7, GIMAP8, GLA, GLUL, GM2A, GNA13, GNA15, GNB4, GNG7, GNGT1, GNGT2, GOLGA8K, GOLGA8Q, GP9, GPBAR1, GPBP1, GPN3, GPNMB, GPR132, GPR160, GPR183, GPR34, GPR65, GPR84, GPX1, GRAPL, GRB2, GRN, GSAP, GSDMD, GSTM2, GSX1, GYPC, GZF1, H2AC21, H2BC18, H2BC21, H2BC26, H3-3A, HAAO, HACD4, HAMP, HAUS8, HAVCR1, HAVCR2, HCK, HCLS1, HCST, HECA, HERC5, HERPUD1, HHEX, HIF1A, HK2, HLX, HMOX1, HNMT, HNRNPU, HOMER3, HOXB2, HPGDS, HPSE, HRH1, HS3ST4, HSP90AA1, HSP90AB1, HSPA6, HSPB1, HSPBAP1, HSPD1, HSPE1, HSPE1-MOB4, HSPH1, HTRA1, HTRA4, HVCN1, ICAM1, ICAM4, ICOSLG, IDO2, IER2, IER5, IFI16, IFI44L, IFIH1, IFITM2, IFNE, IFNGR1, IFNGR2, IFNLR1, IFRD1, IGSF6, IKBKB, IKZF1, IL10, IL10RA, IL12RB1, IL13RA1, IL15RA, IL16, IL17RA, IL18, IL18BP, IL18R1, IL19, IL1A, IL1B, IL1R2, IL1RN, IL21R, IL2RA, IL3RA, IL4I1, IL4R, IL6, IL6R, IL6ST, ILDR1, INPP5D, INPPL1, INSIG1, IPCEF1, IQGAP2, IQGAP3, IRAG2, IRAK2, IRAK3, IRAK4, IRF1, IRF3, IRF5, IRF7, IRF8, IRX6, ITGA5, ITGAD, ITGAL, ITGAM, ITGAX, ITGB2, ITGB5, ITGB7, ITPKB, ITPR2, ITPRIP, JAK3, JAML, JDP2, JUN, JUNB, KBTBD12, KCNE3, KCNK13, KCNK6, KCNMB1, KCNQ1, KCNQ3, KCTD12, KCTD5, KDM7A, KIF2C, KLF2, KLF6, KLHL6, KRT5, KYNU, LAIR1, LAP3, LAPTM5, LAT2, LCP1, LCP2, LDLRAD4, LGALS9, LGMN, LGSN, LHFPL2, LIF, LILRA4, LILRB1, LILRB2, LILRB3, LILRB4, LILRB5, LIMD1, LIMS1, LINC02798, LIPC, LIPG, LITAF, LMNTD2, LMOD2, LPAR5, LPAR6, LPCAT2, LPIN2, LPXN, LRCH1, LRMDA, LRRC18, LRRC25, LRRK1, LTBP2, LTBR, LTC4S, LY86, LY96, LYL1, LYN, LYVE1, LYZ, MAF, MAFF, MAMDC2, MAML2, MAML3, MAN1A1, MANBA, MAP3K8, MAP4K4, MAPKAPK2, MAPKAPK3, MARCHF3, MARCO, MBNL1, MBOAT1, MCL1, MCM5, MEF2A, MEFV, MEP1A, MERTK, METTL27, MFNG, MFSD1, MGAT1, MGAT4A, MGAT5, MGST2, MILR1, MIS18BP1, MKI67, MKNK1, MKNK2, MLKL, MMP2, MMRN1, MNDA, MOB3A, MOCOS, MORC1, MPEG1, MR1, MRC2, MRGPRX2, MRO, MRPL18, MS4A14, MS4A4A, MS4A4E, MS4A6A, MS4A6E, MSLN, MSN, MSR1, MTHFD1L, MTMR14, MX1, MX2, MYBPC3, MYBPH, MYL4, MYLIP, MYO15B, MYO1A, MYO1E, MYO1F, MYO7A, MYO9B, MYOF, NABP1, NAGA, NAIP, NAMPT, NANS, NBPF6, NCF1, NCF2, NCF4, NCK2, NCKAP1L, NCMAP, NCOA3, NEDD9, NEK6, NFAM1, NFATC1, NFATC2, NFKB2, NFKBIA, NFKBID, NFKBIE, NFKBIZ, NIBAN1, NINJ1, NKX3-1, NLRC4, NLRC5, NLRP1, NLRP3, NLRP4, NMI, NOD1, NOD2, NOTCH1, NPC1, NPC2, NPL, NR4A1, NR4A2, NR4A3, NRIP1, NRP1, NRP2, NTMT2, NUAK1, NUAK2, NUP62CL, NUPR1, NXN, NXT2, OAS1, OAS2, OASL, OGFRL1, OLFML3, OLR1, OR52K2, OSM, OSTF1, OTUD1, OTULIN, OTULINL, P2RX1, P2RX4, P2RX7, P2RY12, P2RY13, P2RY6, P2RY8, P4HA1, PABPC4, PACSIN2, PADI1, PADI2, PAG1, PALD1, PARP12, PARP14, PARP15, PARP4, PARP9, PARVG, PATL2, PAX8, PCDH12, PCDHB8, PDE3B, PDGFB, PDK3, PDK4, PDPN, PEAK1, PEAK3, PEBP4, PELI1, PFKFB3, PGAM4, PGGHG, PGM5, PICALM, PIEZO1, PIK3AP1, PIK3CD, PIK3CG, PIK3R5, PILRA, PKDCC, PLA2G15, PLA2G2C, PLA2G4A, PLA2G7, PLAG1, PLAU, PLAUR, PLB1, PLBD1, PLCB2, PLCG2, PLD1, PLD2, PLD4, PLEK, PLEKHA2, PLEKHG5, PLIN2, PLK3, PLSCR1, PLTP, PLVAP, PLXDC2, PLXND1, PMAIP1, PMEPA1, PNLDC1, PNP, PNRC1, PPARD, PPARG, PPP1R15A, PPP1R3B, PRAM1, PRDM1, PRDM11, PREX1, PRICKLE3, PRKCD, PRKCH, PRKD2, PRKD3, PRL, PRMT2IP, PROCR, PRORP, PRR13, PRR15, PRR5, PRRG4, PSAP, PSMA1, PSMA8, PSMB10, PSTPIP1, PSTPIP2, PTAFR, PTCRA, PTER, PTGER4, PTGES3, PTGS1, PTPN14, PTPN6, PTPRC, PTPRCAP, PTPRE, PTPRJ, PXDC1, PYCARD, PYGL, RAB20, RAB31, RAB3IL1, RAB42, RAB7A, RAC2, RAD51B, RAET1L, RANBP2, RAP1A, RAPGEF1, RAPSN, RASA3, RASAL3, RASGEF1C, RASGRP4, RASSF1, RASSF2, RASSF3, RASSF8, RBM19, RBM47, RCBTB2, RCC2, RCN3, RCSD1, RD3, REEP4, REL, RELB, RELT, RENBP, RGL3, RGS1, RGS10, RGS16, RGS18, RGS19, RGS2, RHBDF2, RHOA, RHOB, RHOH, RHOQ, RILPL2, RIN2, RIN3, RIPK2, RNASE1, RNASE6, RNASET2, RNF122, RNF125, RNF135, RNF144B, RNF166, RNF213, ROR2, RPH3AL, RPL36A-HNRNPH2, RPS6KA1, RREB1, RTTN, RUBCNL, RUFY4, RUMY1, RUMY2, RUMY4, RUNX1, RUNX2, RUNX3, RUVBL2, RYR1, S100A11, S100A4, S100Z, SAMD9, SAMD9L, SAMHD1, SAMSN1, SASH3, SAT1, SCAMP2, SCIN, SDCBP, SDS, SECTM1, SELENOP, SELPLG, SERPINA1, SERPINB1, SERPINB6, SERPINB9, SERPINH1, SERTM2, SETX, SFMBT2, SH2B3, SH3BGRL, SH3BP1, SH3KBP1, SH3TC1, SHE, SHMT1, SIGLEC1, SIGLEC10, SIGLEC11, SIGLEC12, SIGLEC15, SIGLEC7, SIGLEC8, SIGLEC9, SIK1, SINHCAF, SIPA1, SIPA1L2, SIRAL2, SIRPB2, SIRPD, SKAP2, SKI, SKIL, SLC11A1, SLC12A7, SLC15A2, SLC15A3, SLC15A4, SLC16A3, SLC16A5, SLC17A9, SLC18A1, SLC18B1, SLC1A5, SLC25A37, SLC25A45, SLC28A1, SLC29A3, SLC2A3, SLC2A5, SLC2A9, SLC37A2, SLC38A2, SLC40A1, SLC43A2, SLC45A4, SLC4A2, SLC4A7, SLC6A3, SLC7A5, SLC7A7, SLC9A9, SLCO2B1, SLFN11, SLFN12, SLFN13, SMAD3, SMAD6, SMAD7, SMAP2, SMIM24, SMIM35, SMPX, SNAP23, SNAPC1, SNX18, SNX20, SNX29, SOAT1, SOCS6, SORL1, SOWAHD, SP100, SP110, SP140, SP140L, SPI1, SPIB, SPNS2, SPNS3, SPP1, SPTBN5, SPTLC3, SQOR, SQSTM1, SRGN, SSH1, ST3GAL1, ST6GAL1, ST6GALNAC3, STAB1, STARD13, STARD5, STAT5A, STAT6, STEAP3, STING1, STIP1, STK10, STK17A, STK17B, STK26, STK3, STK4, STOM, STX11, STX7, STXBP2, STYXL2, SUCLG2, SUCNR1, SULT1C2, SUSD3, SUSD6, SWAP70, SYK, SYNDIG1, SYNGR2, SYT6, SYTL3, TAB2, TACC3, TAGAP, TAL1, TANGO2, TAS1R1, TASL, TBC1D1, TBC1D12, TBC1D14, TBC1D22A, TBC1D2B, TBC1D4, TBX10, TBX19, TBXAS1, TCHH, TCIRG1, TCP1, TDRD1, TDRD10, TEC, TENT5A, TEP1, TES, TESC, TEX14, TFCP2L1, TFEC, TFRC, TGFA, TGFB1, TGFBI, TGFBR1, TGFBR2, TGIF1, TGIF2, TGIF2-RAB5IF, THEMIS2, TICAM1, TIFAB, TIMD4, TLN1, TLR1, TLR10, TLR2, TLR3, TLR4, TLR5, TLR7, TLR8, TM6SF1, TMC4, TMC6, TMC8, TMCC3, TMCO4, TMEM106A, TMEM119, TMEM140, TMEM150B, TMEM154, TMEM156, TMEM176A, TMEM176B, TMEM236, TMEM243, TMEM255B, TMEM273, TMEM37, TMEM51, TMEM52B, TMEM71, TMIGD2, TMIGD3, TMPRSS4, TNFAIP2, TNFAIP3, TNFAIP8, TNFRSF10A, TNFRSF10B, TNFRSF10C, TNFRSF10D, TNFRSF11A, TNFRSF13C, TNFRSF14, TNFRSF1A, TNFRSF1B, TNFSF10, TNFSF14, TNFSF18, TNFSF8, TNNI2, TNS3, TOP1, TOR4A, TPCN1, TRA2B, TRAF3IP3, TRAPPC3L, TREM2, TREML1, TRIB1, TRIM22, TRIM50, TRIM56, TROAP, TRPM2, TRPV4, TSC22D2, TSLP, TSPAN14, TTC7A, TXLNB, TYMP, TYROBP, UBA7, UBAC2, UBC, UBE2E1, UCP2, UNC13D, UNC45B, UNC93B1, UPK3A, USP36, USP53, USP6NL, USPL1, VASH1, VASP, VAV1, VENTX, VNN1, VNN2, VSIG4, VSIR, WAS, WASF2, WASHC4, WDFY4, WDR81, WDR91, WIPF1, WIPI1, WNT2B, XAF1, XBP1, XIRP1, ZBP1, ZBTB7B, ZC3H12A, ZC3H12D, ZC3HAV1, ZDHHC19, ZFAND2A, ZFAND6, ZFHX3, ZFP36, ZFP36L1, ZMYND15, ZNF217, ZNF267, ZNF331, ZNF600, ZNF710, ZNF816, ZNF888, ZNRF2, ZSWIM6

Column: mmc3.xlsx-Table_S3-Unnamed_46
Genes (1524): A1BG, AASS, ABCA2, ABCA8, ABCG1, ABHD17A, ABHD17B, ABHD6, ABTB2, ACER3, ACP7, ACSL1, ACSS2, ACTB, ACTL6A, ACVR1C, ACYP2, ADA, ADAM10, ADAM15, ADAMTS1, ADAMTS14, ADAMTS18, ADAMTS4, ADCK1, ADD3, ADGRE2, ADGRE5, ADIPOR2, ADO, ADORA1, ADSS1, ADSS2, AFMID, AGA, AGAP1, AGMO, AGPAT4, AGTPBP1, AGTRAP, AHR, AIF1L, AIP, AK5, AKAP17A, AKAP3, ALCAM, ALDH1A3, ALDH3B1, ALDH6A1, AMD1, AMER2, AMOTL2, AMPD1, AMPD3, ANAPC16, ANAPC5, ANGEL2, ANGPTL2, ANK3, ANKHD1, ANKIB1, ANKRD13A, ANKRD28, ANKRD40, ANKRD65, ANKUB1, ANLN, ANO4, ANO7, ANP32B, ANXA4, ANXA5, AOPEP, AP3B1, APBB1, APBB2, APLF, APLP1, APOBEC2, APOD, APP, APPBP2, AQP6, ARAP1, ARAP2, ARFGEF3, ARHGAP1, ARHGAP21, ARHGAP22, ARHGEF10, ARHGEF16, ARHGEF2, ARHGEF37, ARID2, ARIH2, ARL2, ARL6IP5, ARL8A, ARMC1, ARMC10, ARPC5, ARRDC2, ARSI, ART3, ASB15, ASPA, ASPRV1, ASZ1, ATAD3C, ATE1, ATF7, ATG13, ATG3, ATG4C, ATL1, ATL3, ATM, ATOX1, ATP10B, ATP11A, ATP5MC2, ATP5ME, ATP8A1, ATRAID, AZGP1, AZIN2, B2M, B3GNT9, BACE1, BAZ2B, BBX, BCAR1, BCAS1, BCAS3, BCL2L1, BDH2, BEST1, BHLHE41, BIN1, BLID, BMP8B, BOK, BORCS5, BRCA1, BRMS1L, BROX, BST1, BTBD16, BTBD3, BTD, BTG4, BUB3, C10orf90, C11orf65, C11orf71, C12orf56, C12orf76, C14orf119, C18orf54, C19orf81, C1GALT1, C1orf122, C1orf198, C20orf202, C21orf91, C2CD4D, C4orf36, C8A, C9orf43, C9orf85, CA14, CA2, CADM4, CALD1, CAMKMT, CAPN13, CAPN3, CAPN9, CAPS, CARF, CARNS1, CASKIN2, CATSPERE, CATSPERH, CAVIN1, CAVIN4, CBFB, CBR1, CBX7, CCDC122, CCDC150, CCDC159, CCDC160, CCDC17, CCDC9B, CCN5, CCNB3, CCNE2, CCNY, CCP110, CCT6B, CD164, CD22, CD226, CD55, CD72, CD82, CD9, CDC14B, CDC20, CDC42EP1, CDC42EP2, CDC42SE2, CDH1, CDH19, CDH20, CDK17, CDK18, CDK19, CDK2AP2, CDK5RAP2, CDK6, CDKN1B, CDKN1C, CDKN2A, CDKN2B, CDKN2C, CDNF, CDR2L, CECR2, CENPN, CENPQ, CEP44, CEP85, CEP97, CERCAM, CERS2, CETN3, CFAP95, CFL2, CFTR, CHADL, CHD1L, CHD7, CHKA, CHN2, CHODL, CHRAC1, CHRM5, CHST3, CHST6, CIB1, CILK1, CINP, CIPC, CLASP2, CLASRP, CLCA2, CLCA4, CLCC1, CLDN11, CLDN15, CLDN9, CLDND1, CLEC12B, CLEC14A, CLEC2A, CLIC4, CLIP4, CLMN, CLN6, CLN8, CMTM5, CNDP1, CNDP2, CNKSR3, CNP, CNTN2, CNTNAP4, COA4, COBL, COL10A1, COL16A1, COL4A5, COL9A2, COL9A3, COLGALT2, COMMD10, COPA, COQ5, CORO1B, COX14, COX5B, CPA2, CPB1, CPB2, CPEB1, CPEB2, CPM, CPNE2, CPOX, CPPED1, CPQ, CPS1, CPT2, CR1, CRADD, CRB2, CREB3L2, CREB5, CRTC3, CRYAB, CRYBG3, CRYGB, CRYL1, CSF1, CSRP1, CSTF2T, CTAGE1, CTDSP1, CTDSP2, CTNNA1, CTNNA3, CTSO, CTSV, CUEDC1, CUTC, CXXC5, CYB5R2, CYBRD1, CYLD, CYP20A1, CYP27A1, CYP2J2, CYP7B1, CYREN, CYTH1, CZIB, DAAM2, DAD1, DAPK2, DAZAP2, DBI, DDO, DDX4, DDX43, DENND11, DENND5A, DEPDC7, DEPTOR, DHCR24, DHFR2, DICER1, DIP2B, DIPK1C, DIPK2A, DIPK2B, DIXDC1, DLG1, DLL1, DMAC2L, DMBT1, DMRT2, DMRTA2, DNAH17, DNAJB2, DNAJC22, DNAJC6, DNM3, DOCK1, DOCK10, DOCK5, DOHH, DPF3, DPM3, DPYD, DRAP1, DRC12, DST, DTHD1, DUOXA1, DUSP10, DUSP16, DUSP22, DUSP7, DYNC1LI2, DYNLRB1, DYSF, E2F1, ECH1, EDA, EDA2R, EDIL3, EEIG1, EFCAB11, EFHD1, EFNA1, EFS, EGLN3, EHF, EID1, EIF1, EIF1AY, EIF3G, EIF4H, ELAPOR2, ELF1, ELF2, ELL2, ELMO1, ELMOD3, ELOVL1, ELOVL7, EMC10, EMC2, EMC6, EME1, EML2, EN2, ENDOD1, ENO4, ENOSF1, ENOX2, ENPP2, ENPP4, ENPP6, EPCIP, EPHX1, EPN2, EPS15, EQTN, ERBB3, ERBIN, ERLN, ERMN, ERMP1, ESM1, ETAA1, ETFB, EVA1C, EVI2A, EVI2B, EVI5, EVI5L, EXOC6B, FA2H, FAAH, FADS1, FAIM, FAM107B, FAM114A1, FAM124A, FAM133B, FAM13C, FAM177A1, FAM178B, FAM187B, FAM221A, FAM222A, FAM227B, FAM229B, FAM3A, FAM53A, FAN1, FANCB, FANCL, FAR1, FARP2, FAXDC2, FBXL7, FBXO48, FBXO7, FCHO1, FCHSD2, FECH, FETUB, FEZ1, FFAR3, FGF1, FGF7, FGFR1OP2, FGFR2, FHIT, FIS1, FLNC, FMNL2, FMO4, FN3K, FNBP1, FNIP1, FNIP2, FNTA, FNTB, FOLH1, FOXN2, FOXO4, FRK, FRMD4B, FRMD5, FRYL, FSCN1, FTCDNL1, FTH1, FTL, FUT8, FUZ, FXYD4, FYCO1, FZD5, G6PC3, GAB1, GAB2, GAL3ST1, GALC, GALK1, GALNT15, GALNT6, GAMT, GANC, GATAD1, GATM, GCA, GCLC, GCSH, GDE1, GGACT, GIN1, GINM1, GINS4, GIPR, GJB1, GJC2, GJC3, GLDN, GLIPR2, GLTP, GM2A, GMNC, GNAI1, GNG10, GNG7, GOLGA7, GPAT2, GPD1, GPM6B, GPR108, GPR37, GPR62, GPRC5B, GPSM2, GRAMD2B, GREB1L, GREM1, GRHPR, GRM3, GSN, GSTO1, GSTP1, GSTZ1, GTF2H2, GTF2H2C, GTF2IRD2B, GXYLT2, H2AJ, H2AX, H2BC21, H3-3B, HAPLN2, HARBI1, HBP1, HBS1L, HCN2, HDAC11, HDDC3, HEATR5A, HEBP1, HEMK2, HEPACAM, HEPACAM2, HEPN1, HEY2, HHIP, HID1, HINT2, HIP1, HIP1R, HIPK2, HMG20B, HMOX2, HMSD, HMX1, HOATZ, HOXD1, HOXD3, HPN, HPR, HR, HS3ST5, HSD11B1, HSD17B10, HSD17B3, HSD17B4, HSPA2, HTATIP2, HTRA1, HYCC1, ICOSLG, IFI27L2, IFIT2, IFIT3, IFNA2, IFT88, IGSF11, IGSF8, IKZF2, IKZF5, IL1RAPL1, INF2, INPP1, INSIG1, INSYN2B, INTS13, IPO13, IQGAP1, IRAK2, IRAK4, IRF2, ISG20, ISL2, ITCH, ITGA2, ITGAV, ITGB8, ITM2A, ITPKB, IVNS1ABP, IWS1, JAKMIP3, JAM3, JOSD2, KANK1, KAT2B, KBTBD3, KCNH8, KCNJ10, KCNJ2, KCNK10, KCNK7, KCNMB4, KCTD4, KCTD8, KDM6A, KDSR, KEAP1, KEL, KHNYN, KIAA0930, KIAA1755, KICS2, KIF13A, KIF13B, KIF19, KIF25, KIF6, KLF13, KLF3, KLHDC1, KLHL2, KLHL32, KLHL4, KLK6, KNOP1, KRCC1, KRT83, KXD1, LACC1, LACTB2, LAMA2, LAMP1, LAMP2, LAMTOR1, LANCL1, LARP6, LARP7, LAYN, LDB3, LDLRAP1, LENG1, LGALS3BP, LGI3, LGR5, LHPP, LIFR, LIMCH1, LIPA, LIPE, LITAF, LLGL1, LLGL2, LMTK1, LOC400499, LPAR1, LPCAT2, LPGAT1, LRATD2, LRIG3, LRP10, LRP2, LRRC1, LRRC63, LRRC69, LRRC8D, LSMEM2, LSS, LTBP1, LYPLAL1, LYRM9, LZTS2, MAB21L3, MAG, MAGI2, MAGT1, MAL, MAN2A1, MAN2A2, MAP1A, MAP3K11, MAP4K4, MAP4K5, MAP6D1, MAP7, MAP7D1, MAPK8IP1, MARCHF1, MARCHF8, MARCKSL1, MATN2, MBNL1, MBNL2, MBP, MCAM, MCM5, MED11, MEGF10, MEGF9, MEIS1, MESD, MET, METTL18, METTL25, METTL25B, MFAP3L, MFF, MFSD6, MICALL1, MICOS13, MID1IP1, MIEN1, MIGA1, MINDY1, MIPEP, MIS12, MITF, MKRN3, MLH3, MMS22L, MND1, MOB3B, MOBP, MOSPD2, MPC1, MPP2, MPST, MPZ, MRAP, MRPL22, MRPL40, MRPL43, MRPL48, MRPS22, MSRB1, MTFR1, MTMR10, MTMR2, MTMR7, MTRR, MTUS1, MUSK, MVB12B, MVP, MXI1, MYADM, MYBL1, MYH11, MYH3, MYH7B, MYLIP, MYO18A, MYO1D, MYO1E, MYO6, MYO9B, MYOT, MYRF, NAALADL2, NACAD, NAIP, NALCN, NAPEPLD, NAPSA, NASP, NAXE, NCAPD2, NCBP3, NCKAP5, NCOA7, NDE1, NDP, NDRG1, NDRG2, NDUFAF3, NDUFB10, NDUFB7, NDUFS7, NECAB1, NECTIN1, NEDD1, NEK3, NEK7, NENF, NEO1, NFASC, NFE2L2, NFIX, NFKBIB, NFKBIZ, NGFR, NHERF1, NHLH2, NHLRC1, NHLRC3, NICOL1, NINJ2, NIPAL3, NIPAL4, NKAP, NKD1, NKX2-2, NKX6-2, NLK, NMUR2, NOL8, NOMO1, NOTCH1, NOX4, NPC1, NPC2, NPHP3, NR3C1, NRDE2, NRIP2, NSMCE2, NSRP1, NT5DC1, NTAQ1, NUDCD2, NUDT1, NUDT12, NUDT13, NUDT2, NUF2, NUP43, NXPE3, OARD1, OCLN, ODAPH, OLIG1, OLIG2, OMG, OPALIN, OR13A1, OR9A2, ORMDL2, OSBPL1A, OSBPL9, OSTF1, OTUD7A, OVOL3, P2RX7, PAAF1, PACC1, PACS2, PACSIN3, PADI2, PAFAH2, PAIP2B, PALS1, PAN2, PAQR4, PAQR6, PAQR8, PARP4, PCBP4, PCCB, PCDH9, PCLAF, PCSK6, PCYT1B, PDCL3, PDE1A, PDE1C, PDE4B, PDE6B, PDE8A, PDGFA, PEAK1, PEBP1, PEX11G, PEX16, PEX5L, PFN1, PHACTR3, PHF19, PHF5A, PHGDH, PHLDA3, PHLDB1, PHLPP1, PHYHIPL, PHYKPL, PI16, PIAS4, PICALM, PIEZO2, PIGA, PIGC, PIGH, PIGK, PIGN, PIGT, PIGU, PIK3C2B, PIK3IP1, PIP, PIP4K2A, PKP4, PLA2G4C, PLA2G6, PLAAT2, PLAAT3, PLAAT4, PLCL1, PLD1, PLEKHA1, PLEKHB1, PLEKHF1, PLEKHG3, PLEKHG4, PLEKHH1, PLIN3, PLLP, PLOD3, PLP1, PLPP1, PLPP2, PLXDC2, PLXNB1, PLXNB3, PMP2, PMP22, PNPT1, POC1B, POC5, POGZ, POLA2, POLD4, POLK, POLR2F, POLR2G, POLR2I, POMT2, PON2, POPDC1, POPDC3, POU2AF1, PPA1, PPDPF, PPFIBP2, PPIB, PPIF, PPM1B, PPM1H, PPP1R12B, PPP1R14A, PPP1R16B, PPP1R21, PPP1R36, PPP1R3E, PPP2R1B, PPP2R2A, PPP2R2B, PPP2R3A, PPP2R5A, PPP4R2, PRCD, PRDX1, PREX1, PRIMA1, PRKCQ, PRKCSH, PROX1, PRR13, PRR18, PRR5L, PRRG1, PRSS48, PRTFDC1, PRUNE2, PSAT1, PSEN1, PSENEN, PSG8, PSMB6, PSME1, PSME4, PSRC1, PTBP2, PTGDS, PTK2, PTMA, PTP4A2, PTPDC1, PTPRCAP, PTPRK, PUF60, PWP2, PWWP2A, PXK, PYROXD2, QDPR, QKI, RAB30, RAB33A, RAB40B, RAB6C, RAB9A, RABAC1, RAD51B, RALGDS, RAP1A, RAP1GDS1, RAPGEF3, RAPGEF5, RAPGEF6, RASAL1, RASGRP3, RASL11A, RASSF2, RBBP8NL, RBM42, RBM48, RBP1, RBP7, RBPJ, RCAN3, RCBTB1, RDX, REEP3, REEP4, RENBP, REST, RETREG1, RETSAT, REXO2, RFC1, RFFL, RFTN2, RGCC, RGS3, RHBDD1, RHBDL2, RHOB, RHOBTB1, RHOG, RHOU, RICTOR, RMC1, RNASE1, RNF125, RNF13, RNF130, RNF141, RNF144A, RNF181, RNF217, RNF220, RNH1, ROGDI, ROM1, ROR1, RPS6KA1, RPS6KA5, RRBP1, RSRC1, RTKN, RTL8B, RTN4, RTP4, RTRAF, RTTN, RYBP, S100A1, S100A13, S100B, S1PR5, SALL1, SAMD12, SAMD13, SAMD4B, SAR1B, SAV1, SBDS, SBF1, SCAMP4, SCARB2, SCD, SCD5, SCGB2B2, SDF2L1, SEC11C, SEC14L5, SECISBP2L, SELENOP, SELENOW, SELL, SEMA3C, SEMA4C, SEMA4D, SEMA6A, SEMA7A, SEPTIN4, SEPTIN7, SEPTIN8, SERF2, SERINC5, SERPINB1, SERTAD3, SESTD1, SETD4, SETD9, SF1, SFR1, SFT2D1, SFT2D2, SFTPC, SGK1, SGK2, SGK3, SGMS1, SH3BP4, SH3D19, SH3GL3, SH3GLB2, SH3TC2, SHC4, SHISA4, SHMT1, SHQ1, SHROOM1, SHROOM4, SHTN1, SIGIRR, SIK3, SIRT2, SLAIN1, SLC11A2, SLC12A2, SLC13A3, SLC16A1, SLC22A15, SLC22A23, SLC24A2, SLC25A13, SLC25A45, SLC26A9, SLC2A2, SLC30A4, SLC31A2, SLC35A5, SLC35B2, SLC35B3, SLC35D2, SLC35E4, SLC38A2, SLC38A9, SLC39A11, SLC44A1, SLC45A3, SLC48A1, SLC4A2, SLC4A8, SLC5A11, SLC6A8, SLC6A9, SLC9A9, SLC9B1, SLCO1A2, SLCO1B1, SLCO3A1, SLCO6A1, SLF2, SLFN5, SLITRK1, SLX4IP, SMARCA5, SMC4, SMIM1, SMIM22, SMIM24, SMIM26, SMIM5, SMPD1, SMURF1, SNAPIN, SNX1, SNX11, SNX17, SNX19, SNX22, SNX30, SNX9, SORT1, SOX10, SOX8, SP1, SPACDR, SPART, SPATA22, SPATA6, SPCS1, SPINK14, SPINT2, SPNS2, SPOCD1, SPOCK1, SPOCK3, SPP1, SPSB1, SPTLC2, SREBF1, SRPK3, SRPRB, SRRM1, SS18, SSH2, SSH3, SSMEM1, SSNA1, ST18, ST3GAL4, ST3GAL5, ST6GALNAC3, STAMBP, STARD13, STARD9, STK3, STK39, STMN4, STPG1, STRA8, STRN, STX16, STX4, STXBP3, SUCLG2, SUN2, SVEP1, SVIP, SYNE3, SYNGR2, SYNJ2, SYPL1, SYT11, SYT9, SYVN1, TACR3, TACSTD2, TALDO1, TANC1, TARS3, TAX1BP3, TBC1D12, TBC1D13, TBC1D2, TBC1D8B, TBCB, TBL1X, TCF12, TCFL5, TCP11L2, TDRD1, TECPR2, TECR, TESK2, TEX46, TF, TFEB, TGFA, THAP5, THAP6, THAP9, THBS2, THEMIS2, THNSL2, TIGD6, TINF2, TJAP1, TJP1, TJP2, TK1, TKTL2, TLE4, TLL2, TMBIM1, TMBIM6, TMC6, TMC7, TMCC2, TMCC3, TMCO5A, TMED1, TMED10, TMEFF2, TMEM123, TMEM125, TMEM134, TMEM139, TMEM140, TMEM144, TMEM151A, TMEM165, TMEM171, TMEM18, TMEM219, TMEM225B, TMEM229A, TMEM230, TMEM235, TMEM256, TMEM258, TMEM26, TMEM260, TMEM273, TMEM278, TMEM37, TMEM45A, TMEM59, TMEM63A, TMEM64, TMEM87A, TMEM98, TMPRSS5, TMTC2, TMTC4, TNFAIP6, TNS2, TOGARAM1, TP53BP2, TP53TG5, TPD52, TPP1, TPPP, TPPP3, TPRN, TRADD, TRAF1, TRAM1L1, TRAPPC1, TRAPPC10, TRAPPC2L, TRAPPC6A, TREH, TREX1, TRIM13, TRIM2, TRIM56, TRIM59, TRIM60, TRIM62, TRIP6, TRMO, TRMT10A, TRMT112, TRMT13, TRPC4AP, TRPM1, TRPM6, TRPV3, TRPV5, TRPV6, TSC22D3, TSC22D4, TSEN15, TSGA10, TSLIG3A, TSPAN15, TSPO, TSSK6, TST, TTF2, TTL, TTLL11, TTLL7, TTYH2, TUBB4A, TULP3, TULP4, TWF1, TYMS, TYRO3, UACA, UAP1L1, UBB, UBE2E2, UBE4B, UBL3, UBTD1, UFL1, UGT8, UNC5B, UNC5C, UNC5CL, URM1, USP16, USP30, USP31, USP32, USP40, USP47, USP54, UTP20, UTY, UVRAG, VAMP3, VEZF1, VLDLR, VMP1, VPS35L, VRK2, VSX1, VWA1, VXN, WASF2, WASHC3, WASHC5, WBP2, WDFY2, WDR20, WDR5B, WDR83OS, WFDC10A, WHRN, WIPF1, WNK1, WSB1, WWP2, XNDC1N, XRCC4, YIF1A, YPEL2, YWHAQ, ZBED3, ZBED5, ZBTB17, ZBTB20, ZBTB24, ZBTB3, ZBTB37, ZBTB44, ZBTB7B, ZC2HC1C, ZCCHC24, ZCWPW1, ZDHHC20, ZDHHC9, ZEB2, ZFHX4, ZFP41, ZFPL1, ZFYVE16, ZHX2, ZIC1, ZIC4, ZKSCAN1, ZNF146, ZNF189, ZNF234, ZNF24, ZNF281, ZNF365, ZNF396, ZNF397, ZNF415, ZNF451, ZNF506, ZNF524, ZNF536, ZNF565, ZNF600, ZNF605, ZNF619, ZNF621, ZNF638, ZNF644, ZNF652, ZNF676, ZNF683, ZNF705G, ZNF708, ZNF728, ZNHIT1, ZSCAN30, ZZZ3
